Paper: PMC9308547
Source: Rummagene, which extracts columns of genes from supplementary tables. Genes are given as human symbols even where the study used another organism, and not in the table's order.

Column: 3465391.f1.docx-0-gene
Caption: Table S1: differentially expressed inflammation-related genes between the CRC and normal group  Click here for additional data file
Genes (80): ADGRE1, ADRM1, AQP9, AXL, BDKRB1, CCL20, CCL24, CCL5, CCR7, CD14, CD48, CD55, CD69, CD70, CLEC5A, CMKLR1, CSF3, CXCL11, CXCL6, CXCL8, EBI3, EREG, GNA15, GP1BA, GPR183, IFITM1, IL10, IL10RA, IL1A, INHBA, IRAK2, ITGB3, ITGB8, KCNA3, KCNMB2, LIF, LPAR1, LY6E, MARCO, MEP1A, MET, MMP14, MXD1, MYC, NDP, NOD2, OLR1, OSM, P2RX4, PCDH7, PDPN, PIK3R5, PTGER4, PVR, RGS16, RIPK2, SCN1B, SELL, SERPINE1, SLAMF1, SLC11A2, SLC1A2, SLC28A2, SLC31A2, SLC4A4, SLC7A1, SLC7A2, SPHK1, SRI, STAB1, TACR1, TACR3, TIMP1, TLR1, TLR3, TNFAIP6, TNFSF10, TNFSF15, TNFSF9, VIP
